Paper: PMC9181623
Gene lists read by software from the paper's tables and supplementary files (Rummagene). Names were converted to human gene symbols, whatever the organism studied; row order is not kept.

Column: ijms-23-06287.nxml--Protein_Name
Caption: be involved in cell growth, immune system processes, cell adhesion and glucocorticoid metabolic processes (**Table 1**)  Tissue enrichment and function of the nine proteins altered in both urine and plasma in response to pregnancy. Analysis was performed with TissueEnrich (https://tissueenrich.gdcb.iastate.edu/) and UniProt (https://www.uniprot.org/)AMBPCFBIGFBP4LYZ2THBS1GLYCAM1ITIH4SERPINA1BSERPINA6
Genes (6): AMBP, CFB, IGFBP4, ITIH4, SERPINA6, THBS1
